Gene lists read by software from the paper's tables and supplementary files (Rummagene). Names were converted to human gene symbols, whatever the organism studied; row order is not kept.

Genes (21): YTHDF2 HNRNPC YTHDC2 IGF2BP2 IGF2BP1 ZC3H13 METTL16 ALKBH3 HNRNPA2B1 VIRMA YTHDF1 RBMX ALKBH5 METTL3 IGF2BP3 YTHDF3 FTO METTL14 YTHDC1 RBM15 WTAP
Column: 13048_2025_Article_1922.nxml-Table_1-Gene; 13048_2025_Article_1922.nxml-Table_1-Ensembl_ID

Paper: PMC12857035
